Paper: PMC3862727
Source: Rummagene, which extracts columns of genes from supplementary tables. Genes are given as human symbols even where the study used another organism, and not in the table's order.

Column: pone.0083244.s002.xlsx-Sheet2-Gene
Caption: calculated with custom scripts and the BedTools package (v2.13.2) [11] and is included in **table S2**  Shows the 176 non-silent somatic mutations identified in our cases. (XLSX)  Click here for additional data file
Genes (164): ABCC1, ABCC3, ACAN, ACTN2, ADCY2, ADSS1, AMOTL1, ANKRD30B, ARHGAP26, ARID1B, ATAD2B, C10orf71, C2CD3, C8A, CACNA1E, CACNA1H, CACNA2D2, CBFA2T3, CCDC148, CDC27, CDCA8, CDK17, CFTR, CILP2, CLCN2, CLPX, CREBBP, CRIP3, CRLF2, CRYBG3, CSMD1, CSMD3, CUL1, DBT, DDI1, DDX60L, DISP1, DLC1, DMPK, DYSF, EDIL3, EHBP1L1, EIF2D, EIF4E3, ELAVL4, ELP2, EML1, EPN3, ERBB2, ETNPPL, EZH2, FANCD2, FAT4, FBXO11, FBXO30, FHOD3, FLNC, FLT1, FSCB, FSHR, GALNT1, GCNA, GLYR1, GNMT, GPR161, GRHL3, HAS3, HBB, HDGF, HECW1, HGFAC, IGDCC4, IGLL5, IGSF9B, IPO7, IQGAP1, KIF5A, KLHL1, KRTAP10-4, LIN28A, LRRC3B, LSG1, LTBP4, MAML3, MAP3K14, MAP3K5, MAPK8IP3, MSTO1, MUC16, MUC4, MYH2, MYH8, MYO5B, MYO7B, NAA60, NAT2, NAXD, NCOA6, NIBAN2, NMRK1, NOTCH2, NOTCH4, NRP2, NTM, OAS3, OBSCN, OR10AG1, OR4Q3, OTUD7A, PARD3B, PELI2, PHACTR2, PIWIL3, PLA2G4D, PLCD1, PLCL2, PLTP, PNOC, PRAP1, PROZ, PRRC2B, PSG1, PTPRB, PTPRZ1, RASA1, RCC1, REEP4, RRAGB, SERINC1, SH3BP1, SHMT1, SLC13A1, SORT1, SPATA20, SPEN, SPTBN5, SULT1C3, SYMPK, TAF1B, TAOK3, TAS2R7, TLL1, TMEM131L, TMPRSS13, TNFAIP3, TP53RK, TRRAP, TSR2, TUBGCP6, TXNRD3, TYROBP, UNC79, USH2A, USP19, VGLL3, VSX2, XPC, YBX1, ZNF107, ZNF500, ZNF568, ZNF665, ZNF716, ZNF728
